Paper: PMC2845730
Gene lists read by software from the paper's tables and supplementary files (Rummagene). Names were converted to human gene symbols, whatever the organism studied; row order is not kept.

Column: nihms160300.nxml--Gene_Symbol
Caption: probe sets which were expressed at least two-fold higher in NF than in CAF (**Table 2**)  Genes down-regulated in CAF compared to NFAKR1C1AKR1C2C8orf72PPAP2BGRTP1KLF4IL1R1SLIT3EMP1
Genes (9): IL1R1, FAM110B, PLPP3, EMP1, GRTP1, SLIT3, AKR1C2, AKR1C1, KLF4
